Paper: PMC8474399
Gene lists read by software from the paper's tables and supplementary files (Rummagene). Names were converted to human gene symbols, whatever the organism studied; row order is not kept.

Column: main.nxml--GENE
Caption: panel and skNAC KD (right panel) Genes symbols are shown for PCR-validated genes (see **Table 2**)  Oligonucleotide primers for genes targeted by SMYD1, skNAC or both. Sequences designed to amplify the junction between two exons using the primer 3 program with NCBI reference sequences (right)ForwardSMYD1 KDNDUFB11COX7BATP5A1NDUFA10NDUFAF8ATPQA1COX5AATP5HCOX7A2ATP5G3ATP5DCOX6A2UQCRC2skNAC KDNDUF56COX8ANDUFS2APAF1ADUFV1SMYD1 + skNAC KDCOX4I1ATF6ATP8IPKKCHIP3NeuroinflammationATPS8IPKATPSDSNCAMAP1ControlsGAPDHACTB
Genes (21): ACTB, APAF1, ATF6, ATP5F1A, ATP5F1D, ATP5MC3, ATP5PD, COX4I1, COX5A, COX6A2, COX7A2, COX7B, COX8A, GAPDH, KCNIP3, NDUFA10, NDUFAF8, NDUFB11, NDUFS2, SNCA, UQCRC2
